Paper: PMC11465935
Gene lists read by software from the paper's tables and supplementary files (Rummagene). Names were converted to human gene symbols, whatever the organism studied; row order is not kept.

Column: 12974_2024_Article_3245.nxml-Table_2-Gene
Genes (7): P2RY12, CD68, CD14, CSF1, CX3CL1, CXCL10, IL6
